Gene lists read by software from the paper's tables and supplementary files (Rummagene). Names were converted to human gene symbols, whatever the organism studied; row order is not kept.

Genes (11): ZDHHC15 ZDHHC18 ZDHHC19 ZDHHC2 ZDHHC20 ZDHHC21 ZDHHC5 ZDHHC6 ZDHHC7 ZDHHC8 ZDHHC9
Column: fpls-08-00346.nxml--PAT
Caption: These include GTP-binding proteins, cytoskeletal proteins, enzymes, neurotransmitter receptors and synaptic scaffolding proteins (Table **5**)  Mammalian PATs and their (regulated) target proteinsDHHC2DHHC3 (GODZ)DHHC4DHHC5DHHC6DHHC7DHHC8DHHC9DHHC12DHHC13 (HIP14L)DHHC15DHHC17 (HIP14)DHHC18DHHC19DHHC20DHHC21

Paper: PMC5364179
